Paper: PMC8259362
Source: Rummagene, which extracts columns of genes from supplementary tables. Genes are given as human symbols even where the study used another organism, and not in the table's order.

Column: 12885_2021_8541_MOESM3_ESM.xlsx-Sheet1-Ferroptosis-related_genes
Caption: Sixty ferroptosis-related genes were retrieved from previous literature [14, 17–19]; (Table **S1**)  Additional file 3: Table S1. Ferroptosis-related genes
Genes (60): ABCC1 ACACA ACO1 ACSF2 ACSL3 ACSL4 AIFM2 AKR1C1 AKR1C2 AKR1C3 ALOX12 ALOX15 ALOX5 ATP5MC3 CARS1 CBS CD44 CHAC1 CISD1 CRYAB CS DPP4 EMC2 FADS2 FANCD2 FDFT1 FTH1 G6PD GCLC GCLM GLS2 GOT1 GPX4 GSS HMGCR HMOX1 HSBP1 HSPB1 IREB2 KEAP1 LPCAT3 MT1G NCOA4 NFE2L2 NFS1 NOX1 NQO1 PEBP1 PGD PHKG2 PTGS2 RPL8 SAT1 SLC1A5 SLC7A11 SQLE STEAP3 TFRC TP53 ZEB1

Column: 12885_2021_8541_MOESM3_ESM.xlsx-Sheet1-Ferroptosis-related_DEGs_n_16
Caption: Sixty ferroptosis-related genes were retrieved from previous literature [14, 17–19]; (Table **S1**)  Additional file 3: Table S1. Ferroptosis-related genes
Genes (16): ALOX15 ALOX5 CBS CHAC1 CRYAB DPP4 FANCD2 G6PD GCLC GCLM GOT1 HMOX1 NOX1 NQO1 SLC7A11 ZEB1

Column: 12885_2021_8541_MOESM3_ESM.xlsx-Sheet1-Ferroptosis-related_prognostic_genes_n_14
Caption: Sixty ferroptosis-related genes were retrieved from previous literature [14, 17–19]; (Table **S1**)  Additional file 3: Table S1. Ferroptosis-related genes
Genes (14): ABCC1 ACSL3 ALOX15 ATP5MC3 CISD1 DPP4 FANCD2 GCLC GLS2 GSS PEBP1 PGD PHKG2 SLC7A11

Column: 12885_2021_8541_MOESM3_ESM.xlsx-Sheet1-DEGs_with_ferroptosis-related_prognostic_genes_n_5
Caption: Sixty ferroptosis-related genes were retrieved from previous literature [14, 17–19]; (Table **S1**)  Additional file 3: Table S1. Ferroptosis-related genes
Genes (5): ALOX15 DPP4 FANCD2 GCLC SLC7A11
